Source: Rummagene, which extracts columns of genes from supplementary tables. Genes are given as human symbols even where the study used another organism, and not in the table's order.

Genes (13): HNRNPC, FUBP3, RBFOX2, HNRNPL, IGF2BP1, KHSRP, PCBP1, EIF4G2, PCBP2, IGF2BP2, TARDBP, TIA1, PUM2
Column: 41467_2023_44456_MOESM4_ESM.xlsx-Rep-RBPs
Caption: to label over 5,000 gnomAD variants in 3ʹ UTRs (> 1 out of every **2**)  Supplementary Dataset 2

Genes (1697): LRRC57, TMEM196, SLMAP, FAIM2, CABP1, ZKSCAN5, CELF2, CD300E, GABRB3, HIP1, GMFB, NOVA2, KDM5A, ELOVL2, TTC8, ID4, PODXL, API5, NHLRC2, BAG2, FBXO33, ATXN1, DNAJB12, KCNK10, SLC45A3, GRHL2, NUDT17, RAPGEF5, NUDT4, ZNF439, MTUS1, PHLPP2, FAXC, RASSF6, ARK2N, AGPAT5, RFX1, PBXIP1, USP47, KLHL8, RANBP9, CAMK4, SLFN13, TMEM182, COL12A1, WDR36, PLEKHA1, ZCCHC24, LPIN1, P2RX1, PAPLN, COL5A1, SFMBT2, SMC5, CNNM3, EVC, EPG5, HEXIM2, ALG10, RDX, POLE, MOSPD1, TLR3, DRAXIN, MKLN1, KLF8, CAV3, AGTPBP1, KTI12, GRIA4, SHISA3, MOB3B, EFCAB14, NTRK2, LIMCH1, CCND2, MPP1, STK3, ARL2BP, VAT1, SLC5A10, YTHDF3, BCL11B, ZNF24, FGF7, SYTL3, TAOK1, PCCB, SSH1, ZKSCAN1, KCNJ3, MRGBP, GLG1, ARF6, SCN2B, KATNA1, FKBP1C, RFK, SCIMP, PAPOLG, FOXK1, EPB41L3, PLXNC1, C2CD4A, CHRM3, ATP11C, MRC2, WNK1, SCN8A, BNIP3L, RHEBL1, SPRED2, CDYL2, NACC2, WNT16, RLIM, TMEM131, ACER2, ESYT3, CD2AP, ATP9A, TRIB3, ITPA, GORASP2, C4orf36, HCFC2, CHCT1, ATXN1L, POU2F1, HIC1, BNIP2, DNAJC21, SAMD12, CRHR1, AMER3, IKZF2, USP31, CNST, VPS4B, PLD5, YTHDF2, PGD, C4orf33, AP1AR, NRIP2, GSK3B, COPS7B, PLCL2, GOLGA6C, SSX2IP, RNF34, KCTD20, ANKRD52, RFX3, FAM184A, SUFU, PDE6D, SLC23A2, GNA13, GOLT1B, UBE2H, LRRC7, PDK4, CHDH, AEBP2, CIAPIN1, PTTG1IP, LRRC8D, SRPK3, HBEGF, FRMD4B, TSPAN6, PCDH7, DIMT1, PPARG, ERC1, ZMYM2, APEX2, POF1B, MSN, FEM1B, RGS17, SRSF12, WNK3, KPNA5, HMGA2, VMP1, ZNF189, UBE2N, B3GALT5, ARHGAP26, ZNF254, PRELP, RAPGEF1, FAM167A, KLF9, GLDN, TGFB2, ZDHHC21, TICRR, DRD4, ANKRD9, DUSP2, NF1, ZNF426, ARB2A, TNKS, ARFIP2, RNPEPL1, SYT2, CD4, ZNF805, IGIP, GABRA1, TRIM2, CD83, GJB7, TMEM106B, CENPT, RASSF1, NCKAP1, MAK, BDP1, THRAP3, NAT16, PTCD2, FBN1, KDELR1, GNA12, FRMD8, MAP3K9, DCP2, PPP2R1B, UBOX5, CAMK2D, TMED9, UBQLN1, PDE4A, ULBP3, HLF, CACNB2, ENTPD1, KCNJ6, SLC43A2, TMEM87B, CMIP, FZD7, MTR, HTT, DGKB, UCP3, FBXW2, FIZ1, GBGT1, NIPAL4, IL7R, ANKRD17, PIP5K1C, ATG2A, SEMA7A, SNX4, KIT, RAD51, TGIF2LX, SLC7A11, CLSTN2, MOB1B, CAMSAP2, LCOR, FGF2, KCNE2, ODF2, TET2, SLC16A7, AKAP7, AARD, ATP10B, FADS2, WDR3, RIN2, USP6NL, TBC1D10A, MDFI, DPY19L3, ARHGEF3, RIF1, ZNF273, RPS6KA6, ZBTB41, TUB, CD164, ZNG1B, SH3PXD2A, ZNF749, NECAB1, HIPK3, MSTN, SYT11, NR2F2, LANCL1, FAM91A1, PTPRT, MAL2, OSBPL2, DSG2, CDC50B, NEUROD1, NUDT19, ONECUT2, GRIN2A, GLCE, TBC1D23, SMAP2, SOX5, RGS2, MTMR2, TRAPPC8, EZH2, FBXO17, TMSB4Y, DNAI7, C11orf87, FLRT3, OLFM4, SRL, BACH1, LYSMD4, ITGB8, TMEM50A, DAAM2, CPEB2, DGKH, ROCK1, LZIC, GOLGA6L4, HCAR1, FAM174A, CABLES2, SDR39U1, SLC41A1, RAB23, PSMD8, SLC24A4, SEMA6D, PDIA5, UST, QSER1, KAT6A, POPDC1, KCNV1, MTMR4, MPEG1, PFAS, TTPAL, BRINP1, LYSMD3, SETD5, MED26, CACNA2D2, GPR155, GLCCI1, TRAF6, AK5, SLC38A7, ZNF460, MON2, CFAP210, RABGAP1L, RSBN1, SLC4A4, ARMC8, VAT1L, DDX19B, SCN1A, TARBP1, ARID1A, STC1, RELA, SLC11A1, THAP1, PXDC1, HNRNPUL2, CYP39A1, PHTF2, METTL18, NRBF2, ARSK, ATP8A1, FKBP1A, RNF13, ARMC1, MAGI1, RAB3GAP2, DDX19A, SPTLC3, BTAF1, MAML1, EDNRA, HMX2, N4BP2, RALGPS2, YWHAG, PIEZO1, PUS7L, SH3RF1, DCAF17, GMPS, ZNHIT6, NRK, DNA2, KIAA1958, PHC2, POMP, NYAP2, ETV1, TRIM14, HS2ST1, GPRIN3, ATP2B2, CMYA5, COL21A1, B4GALT1, NHS, ZNF483, RBM47, DMRTA1, ZBTB7A, FAM111B, VCPIP1, NDUFA3, RHOC, SALL1, HNRNPL, ZEB1, RAB27B, FOXO1, NKD1, ADRB1, ZC3H12C, SALL4, PPP1R37, ZNF326, HDAC4, HEMK2, MYEF2, SFT2D2, PPARA, ZDHHC20, SPIRE1, RAP2A, LDB3, PAX9, PARP14, ANO5, NFATC3, ZNF169, HAVCR1, TNFAIP8, ZNF654, GCNT4, FCF1, TSHZ3, SLC12A6, ACAP2, ERI1, FAM50B, RASGRF2, LRCH2, ZBTB4, CAMTA2, AKR7A2, E2F8, C5orf22, TWSG1, PANK3, KLF12, TBXA2R, NUAK1, RBAK, CALCRL, MRAS, ZSCAN22, SLC7A1, TENM1, FBXO21, MARK1, BMPR1A, RASAL2, YPEL2, GCH1, GYS1, IGSF11, TMEM69, CNEP1R1, FKBP14, ARAP2, ARL14, ZNF503, TMEM184B, AJUBA, TBC1D19, C1orf56, TAF8, IL27RA, MAPRE1, ELAVL2, JAKMIP3, VPS53, G3BP1, SLC2A13, CHST10, NOG, ZNF236, KLHL4, CALD1, MYLIP, ZNF497, FAM199X, ALG2, TPT1, IMMP2L, C6orf89, LHPP, ZRANB2, CDIP1, SGPP2, WASL, RFX6, MEGF11, FOXL2, ZC3H12A, BCL9, DGKI, CCNYL1, GAB2, VLDLR, SERINC3, KLHL40, GAD2, NAB1, MTSS1, B4GALT6, NR2C1, AOX1, CBFA2T3, SS18, NIN, PIKFYVE, ACVR1C, SOX7, AGO3, LRRC3, NPR3, ZBTB37, RRM2B, DPP8, CABP4, NUP62CL, MAFF, TBL1X, WNK4, MAP2K4, LBR, NPAS3, ZNF627, TMEM132D, CD46, PLSCR4, TMEM221, SURF4, SLC20A2, GCNT1, VKORC1L1, KLLN, GOLGA3, NRXN3, TECPR1, OPA3, PRPS2, CHN2, FLNB, ARHGAP21, BCL6, CYP51A1, CCDC68, ZC4H2, RNF213, PRKCI, LEF1, VMA21, LPAR1, CPLX3, SMAD1, PHB1, PLEKHA3, TAB2, HSPA1B, C2orf72, SLC25A1, BAG3, MAPK8, CASP7, BEX5, XPNPEP2, GLB1, MYH9, SLAIN2, ZFP30, RTP1, SUCNR1, GPR137C, APH1B, WDFY2, EEPD1, SEPHS1, TMEM150A, SFRP4, CCDC50, UGGT1, SIDT2, NRG1, AFG2B, IL17RB, ZBTB11, ZNF283, MORN4, FGF1, DMTF1, FOXN3, MLC1, DRAM1, ECHDC3, TSN, IREB2, ZNF473, ANKRD54, SLC35B3, CACNB4, ZNF138, POC1B, ZFYVE16, UBE2D1, SLC22A31, APCDD1L, TMEM248, C19orf25, PEAK1, YEATS2, ZNF274, NCR1, NOD1, MEIS1, SASS6, GRM5, RICTOR, COL1A2, SLC14A1, PLEKHA8, TNFRSF10B, TMEM38A, POGZ, GPR63, CRB2, CC2D1B, TRIM44, ZFHX3, ICAM4, GJA1, MAP7D1, PPARGC1A, PRKCD, GLOD5, POLE3, PTHLH, MAPDA, DAPP1, DENND2C, SLC43A1, ZNF570, LPCAT1, GMEB1, PDE1C, TBC1D22B, DLX3, MDM4, FBXO32, FNIP1, NRCAM, MB21D2, ADAM28, YES1, NLK, FAM107A, FUCA1, PTPN21, ZNF594, RNF4, ARHGEF5, SAMD9, P4HB, ARHGAP12, GXYLT1, AFG2A, CRKL, RAB5A, TNS3, FAM110B, RPS6KB1, CEP85L, NALCN, POU3F1, CDC14A, AKT3, PDLIM3, TAL2, C2orf68, ZNF844, RNF150, NAA40, PACRGL, LASP1, PLEKHH3, SLC6A3, FRYL, IKZF1, ABHD12, AP1B1, ITGA7, SSTR2, WASF2, ATRN, TRPM7, CMTM7, FRAS1, LHFPL2, ARHGAP18, CLDN23, USP6, COL8A1, CMBL, NIPAL2, SUN2, SOX6, GABBR2, RGS4, INPP5B, S1PR5, PPFIA1, INTU, ANKRD44, PRDM16, NEK7, EIF4E2, ZNF385D, RFWD3, RHOG, STK17A, ABCC5, PAQR4, FBXO31, BCL2L11, ITGAV, DMRT2, SERPINB2, SPTLC1, AHR, FAM20C, ZBTB7B, HYCC1, E2F3, PDE7B, MCL1, GART, GPATCH1, GJB2, TADA1, FBXL2, CES3, TAPT1, MAP3K4, ZNF235, KLHL11, DMGDH, RALGAPB, RFC1, FMR1, ITPRIPL1, MEPE, CPT1A, PNMA1, ZMYND11, METTL14, HOOK3, ENDOD1, FGF14, DPY19L4, ABCA1, GIT2, NETO1, MIMS2, NUP210, AGAP3, ITPR2, ATG16L1, FBXW7, STK4, PDE10A, SBNO1, ADAMTSL1, SIM1, SGK1, MAPK14, MITF, MAP6D1, KLHDC7A, CNOT6, VCPKMT, SYAP1, ZBTB34, ZNF230, CSF1, SP4, LRIG1, IRAK3, KCTD4, PRDM1, EBF1, ZNF264, ARHGAP11A, NR1D2, SGIP1, ABCC4, TMEM52B, POU2F2, ULK2, HEATR1, SLC39A10, TOB1, ALDH3A2, ARL4C, PRLR, RBM12, MBNL3, SMAD9, ARL5B, CETN3, NDST1, HSPA4L, PC, FANCB, GFOD1, SLC17A6, KIF1B, S100A7A, CCDC91, EXOC2, ENTPD5, MICAL3, USP51, CD109, IDH2, SLC18A3, PTBP2, SPTY2D1, LIFR, MATN2, MPC1, REM2, SMIM17, SBK1, PHACTR4, PPP1R12B, FAM13B, RPS6KA5, KCTD7, STEAP1, ZHX2, ADPRH, ITPKC, DDX3Y, CCDC152, KIAA1549, PMAIP1, ZFP36L2, ZNF304, S100A2, MAP2K7, ISL1, TRAF3IP3, SGPP1, HOXA13, OTUD4, RBM38, IL15, CDYL, NAV3, SAMD5, NT5DC1, DDHD1, MIB1, CDC73, KIF26A, ALPI, SNX25, CCDC137, TBCEL, CELSR1, CD300A, EPM2AIP1, DSE, PCOLCE2, RASA1, RARA, TECTA, UBE2B, GPR55, NDUFB5, SIRAL2, BAZ2A, BLOC1S6, ZNF347, NVL, MMP16, ABCC3, OPRM1, TMSB10, ALDH8A1, MPDZ, SLFN11, FFAR4, CAPRIN2, OVOL1, ZNF721, RNF24, MEGF9, PDE7A, LRRC58, ASH1L, IQCE, TMEM170B, HSD11B1, CMKLR1, B3GNT5, GABARAPL1, SNAI2, PURB, ABL1, AQP4, ZNF200, DLX6, PAIP2, ATL3, ELL2, EDNRB, TMEM145, ADAMTS5, ST8SIA1, RASD2, PAQR3, ZBTB33, BTN2A1, LZTS3, CELSR3, GPR183, LRRC40, NDUFAF6, CACNA2D1, PHLDA1, KIAA1143, ADAM9, NAALADL2, AVPI1, LCORL, SCARB2, RAB19, GNAL, FEV, CDCA7, PAFAH2, LRIG2, ADCY7, IRF4, EBF3, IPO8, RAC1, CHSY1, CTU1, GLRB, LDLRAD4, GEM, IFI30, SLC1A2, USP38, ARSG, ZNF253, TBX1, PAPPA, CDH13, SIX4, CDX2, RRAGD, PDSS2, DIP2C, RYR3, STOX2, CRLS1, RYR2, PPP1R2, ASPHD2, SNAPC1, CAV2, CEACAM6, EPHA3, CCDC43, HRH1, KLHL7, RECK, PAPSS2, ARVCF, SLC35A5, TOR3A, PRPSAP1, ARHGEF12, NGFR, RHOBTB3, MRPL48, PRICKLE2, MMP14, PNMA2, TEF, YPEL4, HOXC8, DNASE2, ZNF181, RAB2A, THBD, MIS12, TIMELESS, TRIM6, IFFO2, UCK1, CRK, PDE4D, TNRC6B, SCAMP3, ATP11B, SLIT3, HOXC10, GIT1, RBM41, RNASEL, CHRM2, PNPLA2, DHTKD1, NDRG3, KCNK1, SLC45A4, CAMK2A, SRGAP3, SLC39A1, TCP11L2, ZNF239, JKAMP, TCF20, FST, SFXN5, SAP30L, OR2L13, NDST3, PPCS, DMD, INTS8, SLC26A2, CHD9, DCT, STK17B, CD33, SESN3, COL27A1, CERS5, SLC12A7, FMN1, C6orf120, APRT, TRUB1, RUNDC3B, SEMA4C, MAGT1, AURKA, ANKRD27, MIER1, VANGL2, ZFPM2, HOXD4, CERS6, MLXIP, SEL1L, MAP3K3, DEPTOR, MYO10, GPATCH2, COQ3, XYLB, CACFD1, MBTD1, LRRC8B, FAM168B, TRIQK, YPEL1, ATP6V1C2, ZNF83, TANC2, ITPRIPL2, PDK1, DDX60L, SLC25A27, ITGA5, LHFPL4, CAPN6, LRRTM3, CXCL11, CUL1, MYCT1, TDRD6, PTAR1, ST6GALNAC3, CCDC126, EVI5, GPR85, TULP4, CUL4B, ST3GAL6, NMNAT2, SLC35A4, KLF7, KLHL36, ACTN2, TM4SF18, GDE1, RUNX2, TMEM65, CDC42EP3, GPR173, GRIA1, NOTCH2, AGPAT3, ADAMTS3, MFSD11, LPP, ANTXR1, KCNJ2, RRAS2, SRFBP1, CKAP4, ZSCAN16, FAAH2, ERG, BCL11A, ELF3, BLTP3A, CCDC93, GPRC5B, ADIPOR2, FZD6, BCL2L13, SLC16A1, ZKSCAN8, SEMA5A, IL6R, TAF5L, ZMYND12, TRIM71, MAP3K2, CD79B, SLC8A1, ARPC4, MED15, TRIM66, IRF1, STK16, SLC10A3, CEBPA, RTKN2, EXPH5, SYT14, ERN2, TMEM134, IKZF4, PDE8B, SOWAHC, RTN4RL2, NEO1, GNB4, NPAP1, KIRREL3, TCP11L1, TTYH3, ZNF605, SFXN2, ARFGAP2, CASP3, MLLT3, CENPF, TBC1D22A, DR1, SPOPL, DLGAP3, CDK6, MFSD6, KL, GPRASP3, IKZF5, WHAMM, PTPRB, PREX2, PABPC4L, RGMA, CCSAP, SYVN1, DEPDC1, DYRK1A, AFF4, GLTP, PRKAA1, PLCL1, FFAR1, TBL1XR1, BAG5, FYTTD1, IGF1R, GPR135, APP, RAB11FIP1, RNF217, NUBPL, METAP1, ZNF281, RBPJ, ZNF280C, RBMXL2, TIMM17A, PMM2, FOXQ1, MED8, SLC38A4, MMD, BEND3, ITGA6, KDR, UNC13C, SESTD1, DRD1, WNT3A, MAP7, XK, CEACAM1, SNX30, TRPC3, ANKS6, TGFBI, GFRA1, SH2B3, CADM2, NREP, GATA6, MYRF, CNGA3, SYT15, FTO, SNAP91, PTPRG, CCNI2, WASF1, PGM2, ROBO2, RAB30, ZNF33A, MYOCD, PIK3C2A, UBL3, ZNF267, ZNF277, SYT1, THRB, C1GALT1, DCBLD2, PURA, PTPN14, ZFP1, PLCH1, EEIG1, TAB3, LGALSL, NEBL, HYKK, TTC28, DCLRE1A, MED4, ZFP36L1, VRTN, DENND6A, OSBPL11, ZWILCH, MSL2, SLC12A2, SMAD4, DGKQ, ZNF609, ITPK1, ATG14, SP110, TNS1, SPOP, TAGLN2, NPTX2, SLC10A7, MAP1B, RASSF2, TFAP4, ABCG4, CAMK2N1, MECP2, ELAVL1, OTUD7A, BMPR1B, SEPHS2, ESRRG, SUSD3, ITPKB, ATRX, CD226, R3HDM1, KSR2, C6orf47, NIPA1, REV1, EFNA3, OPHN1, INO80D, PTBP1, TMEM245, ATP13A4, ZNF141, ZNF793, TAF9B, NLGN2, CBX1, NXT2, IFIT5, ITGA9, PWWP2A, ST14, RELN, KCNC2, SLC4A10, INPP1, PRDM6, GREM2, PGRMC2, FNIP2, VAMP5, NFIA, NCAM1, TFIP11, ZNF695, TSLIG2, MYCN, SCARA3, ETV5, ZNF778, CAT, RBM33, NFATC2IP, ZNF124, BRPF1, SLC25A25, CREB5, CEP19, CDH20, ST8SIA4, ARHGAP32, ABCB9, PTEN, CLCF1, TGFBR3, GPSM1, PCDH17, ELAVL3, ATF7IP, DNAJC6, EFNB2, NECAP1, ZNF469, NUCLEOLIN, ZNF70, PRTG, MRPL43, FRAT2, TFCP2L1, ZNF629, NUDT3, MCC, UBXN7, ULBP1, DGKZ, CCDC117, CCDC170, DBT, ATP13A3, MDN1, SLC50A1, GPATCH2L, RCAN2, PTGS2, ZBTB18, KCTD2, MME, OGFRL1, ELK4, TRPS1, PARP15, CA12, ABCE1, DORIP1, GBE1, GABRA3, GID8, BARD1, FBXL3, KIF11, MAP3K1, USP32, EIF4G2, RIMS4, FNDC3A, PPHLN1, ANO6, SNX33, TMEM37, DLGAP2, SPIN4, IGFBP5, PDHX, RLIG1, APPL1, CD38, XAF1, ATAD2B, TMSB15B, BTBD9, DNAJC27, NRIP3, LPAR4, B3GALNT2, MED29, YTHDF1, ALDH1A2, ARK2C, SENP6, SLC6A17, AHCYL1, ZNF260, NCOA7, ZNF510, QPCTL, TCTN3, CCK, MYT1L, LRRTM2, S1PR1, SORT1, GPR161, SLC4A8, NEUROD4, TMEM33, DCAF16, DUS4L, AGO1, ABCD1, SUV39H2, EPHA7, RBM24, ITPR3, SMG1, ONECUT1, CMTM6, LNX2, TNRC6A, MED12L, SHPK, FUT9, CLEC5A, GABRA6, ST18, CGN, SNTB2, RDH16, BTLA, CXXC4, GYG2, ZNF91, EFNA5, EPM2A, ACADSB, FUBP3, RAB27A, SLC16A13, TCEA1, MYO9B, MPHOSPH6, DPF3, FAM117B, COPS4, EHD3, TNFRSF11A, PNPLA6, RUFY1, LIN52, NT5C1A, FAXDC2, RBPMS2, DGKG, LPGAT1, NEFM, ABI2, ABL2, NAMPT, KIF2A, SLC16A9, POU6F1, AHCYL2, ZNF737, PROX1, KHDRBS1, GINM1, TMEM161B, UBXN2A, BACH2, DAP3, AKAP11, MGAT5, SLC22A5, KYNU, CHRNA2, GPD2, BCL10, MGAT4A, GJC1, OAS1, HOOK1, SPAG1, PLXNA2, SEMA3A, STARD4, TPM3, ZNF302, TMEM47, TPD52, DLGAP1, SALL3, OSTM1, SCN2A, SEMA3C, NEK4, URGCP, ABHD17C, FOXO3, SEZ6L, EMP2, U2SURP, TADA2B, CCNC, DAG1, AGK, SLC39A14, ZNF324B, NID1, PYGO1, NFATC2, GDF6, HAUS8, DYNC1I1, CDC123, METTL8, KCTD8, BRPF3, TSPYL1, TTC39B, PCMTD1, DPY19L1, ZFP3, SDCBP, POGLUT1, COG6, INMT, PWP1, AMOTL1, ELN, SAMD1, PDPN, KCNMB4, ZBTB16, CCNT2, SLC29A3, UBXN2B, PDCD4, CDH3, NCDN, GCNT2, CAMK1D, CCNJ, PRKG1, B4GALT4, C2CD2, CACNG2, PPM1K, PREX1, HOXB3, BICC1, DCAF10, PRRT4, PPP2R3C, ZNF792, LHX5, DOT1L, ZKSCAN2, RAB8A, ASAP1, AKT1S1, SERP1, BTBD10, SIRPB1, RREB1, CCDC112, HIVEP3, PIRT, RHPN2, SPRTN, RPRD1A, MIER2, WDR17, USO1, HYOU1, DNAJC2, KLHDC10, MORF4L2, CEP44, RBBP6, FBXL20, TAS2R5, LONRF1, MAEA, BBX, KIF27, DISC1, AS3MT, DPY19L2, LRRN1, NSG1, DOK6, GZF1, KRT1, RP2, MET, KLHL24, SAMD8, STXBP1, VAMP3, CYP27C1, ANGPT2, PEX5L, B3GALT2, LSAMP, SLC37A3, SOCS6, AKAP5, ZNF69, PAX8, MOGAT3, LFNG, MEIS2, MFSD2A, GLIS3, TMEM114, MTX3, TCTA, RNF141, GPR157, NR6A1, RAPH1, DMXL2, FADD, FER, ZNF440, ATP2C1, KIF5B, RDH11
Column: 41467_2023_44456_MOESM4_ESM.xlsx-miR-gene_symbol
Caption: to label over 5,000 gnomAD variants in 3ʹ UTRs (> 1 out of every **2**)  Supplementary Dataset 2

Paper: PMC10762232
